Paper: PMC4305227
Gene lists read by software from the paper's tables and supplementary files (Rummagene). Names were converted to human gene symbols, whatever the organism studied; row order is not kept.

Column: 13054_2014_508_MOESM4_ESM.pdf-15-GPR109A
Genes (7): BCL2A1 CISH HCAR3 KCNJ15 MTHFS PI3 RIPOR2

Column: 13054_2014_Article_508.pdf-3-Unnamed_1
Genes (30): ATP1B1 AZU1 BPI BPIFA1 BPIFB2 CA1 CALCA CCN2 CEACAM1 CEACAM3 CEACAM5 CEACAM8 CLDN4 COL1A2 COL3A1 COL6A3 CXCL17 DCN DEFA1 DEFA4 ELF3 EPB42 FN1 HP INHBA LCN2 MFAP4 MMP2 MMP8 MPO

Column: 13054_2014_Article_508.pdf-3-Unnamed_2
Genes (31): ADGRG3 AQP9 ARG1 ATP1B1 AZU1 BPI BPIFB2 CALCA CCN2 CD177 CEACAM5 CLDN4 COL6A3 CTSG CXCL17 DCN ELF3 FN1 FOS FOSB HP INHBA KRT19 LCN2 MFAP4 MMP2 MMP8 MPO ORM1 ORM2 TIMP3

Column: 13054_2014_Article_508.pdf-3-Unnamed_3
Genes (28): ADH1B ADH1C CAV1 CCN2 CDH5 CNN3 CXCL2 CYP4B1 DCN DHCR24 DLC1 EMP2 EPAS1 FN1 FOLR1 FOSB GPRC5A GPX3 IL33R KRT19 LAMA3 MFAP4 RNASE1 S100A14 SELENOP SFTPB SUSD2 TIMP3

Column: 13054_2014_Article_508.pdf-5-Unnamed_1
Genes (35): ALAS2 APOE ARG1 ATP1B1 BPIFB1 BPIFB2 C1QC CD177 CFB COL1A2 COL3A1 COL5A1 COL6A3 CTSG EPB42 FOS FOSB GPRC5A HILPDA INHBA ISLR KLK11 LTF MS4A3 ORM2 PLAU RGS1 SCNN1A SERPINE1 SLC25A37 SLC4A1 SPDEF TENT5C TIMP3 VSIG4

Column: 13054_2014_Article_508.pdf-5-Unnamed_2
Genes (35): ACSL1 ALPL APOE CAMP CD24 CEACAM3 CEACAM6 CFB CHI3L1 COL1A2 COL3A1 COL5A1 COL6A3 GCA HCAR2 HILPDA HP ISLR KCNJ15 KLK11 LMTK1 LTBP2 LTF MANSC1 MGP MS4A3 MUC1 NAMPT PLAU PRTN3 RGS1 S100P SIX1 SPDEF TMC5

Column: 13054_2014_Article_508.pdf-5-Unnamed_3
Genes (29): A2M ANXA3 AQP1 C1QC C4BPA CLDN4 CXCL17 DEPP1 ENTREP1 FAM107A FBLN1 FKBP9 FXYD3 HP HSPA12B IFI27 KLK11 LAMB2 LDB2 LTBP2 MFAP4 MUC1 OLFML3 SCNN1A SELENBP1 SELENOP SFTPA1 SFTPA2 TMEM139

Column: 13054_2014_Article_508.pdf-6-CEACAM3
Genes (5): CEACAM1 CEACAM6 DCN KRT19 SELENBP1

Column: 13054_2014_Article_508.pdf-8-Unnamed_1
Genes (33): ACSL1 ADGRG3 ALPL AQP9 BPGM C1QA C1QB CD24 CEACAM3 CEACAM6 CHI3L1 CNN3 COL1A1 COL8A1 DCN ELF3 FBLN1 FKBP9 GPT2 HILPDA IGFBP3 IGFBP5 KLK11 LTBP2 MDK MPO ORM1 PSG11 PSG8 SIX1 SLC25A37 TMC5 UBD

Column: 13054_2014_Article_508.pdf-8-Unnamed_2
Genes (41): ACSL1 APOC1 ATP1B1 C1QB C1QC C1R CCDC80 CDH5 CEACAM1 CEACAM3 CEACAM8 CNN3 COL1A1 COL8A1 CXCL2 ELF3 FBLN1 FKBP9 FN1 FOLR3 GPRC5A HCAR3 HILPDA HPR IGFBP3 KRT19 KRT23 LIF MDK MMP25 NECTIN2 NOL3 PGLYRP1 RNASE1 SCNN1A SFRP2 SLC44A4 SPAG4 SYT7 TMC4 VEGFA

Column: 13054_2014_Article_508.pdf-8-Unnamed_3
Genes (34): ADCY4 ADH1C AGER ANXA8 AQP9 CKB CLEC3B COL1A2 CYP4B1 DCN DMBT1 EFCC1 EHD2 ELF3 ERG FN1 FOLR1 HP HSD17B6 IL33R KANK2 KRT19 MALL RAB25 RARRES2 RHOB SDC4 SERPING1 SLCO2A1 SPRY4 TGM2 TSPAN1 TSPAN13 USP54

Column: 13054_2014_Article_508.pdf-13-Unnamed_1
Genes (13): CD8B CRTAC1 ENHO HAND1 LEF1 MAL NELL2 SCP2 TCF7 TFCP2L1 TRA TTC24 UBASH3A

Column: 13054_2014_Article_508.pdf-13-Unnamed_2
Genes (18): ABLIM1 AK5 APBB1 ATG9B CD28 CD6 CD8B CRTAC1 CXCR3 GFI1B GRAP2 GZMK IL12RB1 IL24 LCK TESPA1 TRA TTC24

Column: 13054_2014_Article_508.pdf-13-Unnamed_3
Genes (11): CRTAC1 ENHO GFI1B H3C10 IL24 MAP3K7CL NELL2 OR10A4 SCP2 TFCP2L1 TTC24

Column: 13054_2014_Article_508.pdf-15-Unnamed_0
Genes (20): ABLIM1 AK5 ANKDD1A ATG9B CCR7 CD3G CD6 ENHO FLT3LG GZMK IL12RB1 LCK LEF1 LY9 MAP3K7CL OR10A4 RPS6KB1 TESPA1 TMEM50B YLPM1

Column: 13054_2014_Article_508.pdf-15-Unnamed_1
Genes (21): CD247 CD7 EPHA6 FCMR GATA3 GFI1B GIMAP5 GIMAP7 GRAP2 H3C10 HJV LCK MAP3K7CL OTOA SH2D1B SKAP1 SPOCK2 TMEM50B TNFRSF25 TRA UBASH3A

Column: 13054_2014_Article_508.pdf-15-Unnamed_2
Genes (10): AK5 ATG9B CCR7 CD248 ENHO GZMK HJV TCF7 TRA XG

Column: 13054_2014_Article_508.pdf-16-Unnamed_0
Genes (32): ABHD6 ABLIM1 ARHGAP15 CD55 CPNE3 CREB1 CXCR6 DAPP1 EIF3E FAM117B GGPS1 GMDS GPHRA GPR18 IL7R IPCEF1 LY9 MAL MAP3K7CL NDUFV3 NELL2 P2RX5 PGRMC2 PSMD6 RIPOR2 SF3B1 SH3BGRL STAG2 SUCLA2 TAF9 TESPA1 TNPO1

Column: 13054_2014_Article_508.pdf-16-Unnamed_1
Genes (23): ARHGAP12 BLOC1S3 CD28 CD3D CD6 CD96 CEP95 CLDN1 GATA3 GHRL GIMAP5 GNLY IL24 LY9 MAL MAP3K7CL MYOZ3 PCED1B SCNN1D SIT1 TNFRSF25 TRAPPC4 UBASH3A

Column: 13054_2014_Article_508.pdf-16-Unnamed_2
Genes (30): ACADSB CARD11 CD244 CD28 CD300E CD3D CD96 CDIP1 CLDN1 ENHO GNLY HAND1 HKDC1 IL2RB IL7R KIR2DS1 KIR2DS2 KLRK1 LDLRAP1 LY6G6F LY9 MAL MTMR1 NXPH4 S1PR5 SCNN1D SF3A2 SKAP1 SLAMF6 ZAP70

Column: 13054_2014_Article_508.pdf-16-Unnamed_3
Genes (23): ANKDD1A BRINP2 CD27 CD40LG CD8B CD96 FCER2 HAND1 HKDC1 HLA-DOA LEF1 LY9 MAP3K7CL MTMR1 NOG PCDH10 PRDM9 TANC2 TCF7 TESPA1 TRA UBASH3A YLPM1

Column: 13054_2014_Article_508.pdf-20-HCG27
Genes (6): BCL2A1 HCAR2 HCAR3 KCNJ15 MTHFS PI3

Column: 13054_2014_Article_508.pdf-22-Gene_name
Genes (12): ABCA8 ALAS2 CA1 EPB42 FOLR1 FRY MYH9 NEDD9 PRKCZ SELENBP1 SORBS1 TPPP3

Column: 13054_2014_Article_508.pdf-23-GENE_NAME
Genes (13): ABCA8 BCL2A1 FOLR1 FRY HCAR2 HCAR3 KCNJ15 MTHFS NEDD9 PI3 PRKCZ SORBS1 TPPP3
